Paper: PMC8023048
Gene lists read by software from the paper's tables and supplementary files (Rummagene). Names were converted to human gene symbols, whatever the organism studied; row order is not kept.

Column: fonc-11-634732.nxml--ID; fonc-11-634732.nxml--Symbol
Caption: (p = 0.047; HR = 0.804, 95% CI, 0.641–1.007) were independent prognostic factors ( **Table 3**)  Multivariate cox regression analysis of RNA signature associated with survival in cervical cancer patientsFAM222AFHAD1WDR62SBK1PCBP1-AS1
Genes (19): DENND6B, CP, FNDC3B, DMBT1, ZBBX, TBC1D24, CEP128, RPN1, MUC13, SLC34A2, MT2A, MUC5B, TGIF2, PEDS1-UBE2V1, CETN2, SOX4, CATSPER2, EPYC, PIGR
